Paper: PMC5630623
Source: Rummagene, which extracts columns of genes from supplementary tables. Genes are given as human symbols even where the study used another organism, and not in the table's order.

Column: 41598_2017_12783_MOESM3_ESM.xlsx-Sheet1-Significant_genes_detected_only_by_CANOVA_and_corresponding_p-value_of_all_methods_in_kidney_cancer_data_α_0_05_20531
Caption: The comparison and computing time for kidney cancer dataset28,29 is shown in Table **3**  Supplemental Materials 3
Genes (175): ACSM6, ADAM7, AGPAT3, ALDH3A1, AMDHD1, ASB12, ASPRV1, ATF2, ATMIN, ATP10A, ATP2A2, BCL7B, BLVRB, BRICD5, C1orf174, CARD6, CCDC149, CCT8, CDC50A, CDK13, CEACAM19, CELF1, CEP120, CFAP90, CNOT1, COMT, CRAMP1, CRAT, DAGLA, DDX51, DLEU7, DNAAF5, DNAJB2, DNASE1L2, DORIP1, DUSP22, EFR3B, EGR2, EIF1AY, EIF3K, EIF3L, EML1, ERCC4, ERLIN1, ERMARD, FAM76A, FBXO38, FCAR, FRAT1, FRS2, GALE, GARIN1A, GDA, GFOD2, GGT7, GNPDA2, GPANK1, GPATCH2L, GPHRB, GSTO1, GTF2H3, GTF3C3, H3-5, HDAC1, HS3ST1, IGF1R, INSM1, ISYNA1, KIAA1671, KLHDC2, KLHL32, LPAR2, LRRC37A2, LYZL4, MACO1, MACROH2A1, MAFG, MAGEA10, MAGOH, MAP2K2, METTL25, MLYCD, MTAP, MTCL2, N4BP2, NMBR, NMRAL1, NPAS1, NPEPPS, NPFFR1, NUDT3, PABIR3, PAN3, PCSK4, PEX10, PGM1, PHF1, PHOSPHO2, PIAS4, PIGP, PLEKHA8, PLEKHG1, PLPP3, PNMA6A, POLR2J2, POMGNT1, PPP1R26, PSMD7, PSME1, PTF1A, PTGFRN, PURB, RAB13, RAB30, RBM15, RCCD1, REL, RERE, RNF144B, RNF148, RNF40, ROM1, RPL26L1, RPL39, SAP18, SASH1, SBF2, SCAF4, SERP2, SERPINE3, SKIC2, SLC26A9, SLC35A5, SLC35B3, SLC38A10, SMG9, SNRPB2, SNTB2, SRA1, SRFBP1, SRGAP2, SRP14, SYTL2, SZT2, TAF10, TESK2, TLR4, TMEM252, TMEM65, TMTC2, TNFRSF17, TP63, TRAPPC14, TRIM26, TSLIG1, TSSK4, TTC23, TUBGCP3, UBN2, UGT1A9, UPK3A, UQCC6, VARS1, VEGFD, VIPAS39, WDR12, XKR9, YBX2, YES1, ZBTB14, ZBTB46, ZKSCAN4, ZNF302, ZNF507, ZNF814

Column: 41598_2017_12783_MOESM2_ESM.xlsx-Additional_file_3-Significant_genes_detected_only_by_BNNPT_and_corresponding_p-value_of_all_methods_in_kidney_cancer_data_α_0_05_20531
Caption: The comparison and computing time for kidney cancer dataset**2**  Supplemental Materials 2
Genes (360): ABCA7, ABHD1, ABI3BP, ACADVL, ACBD3, ACOT7, ACP2, ACTN2, ADAMTS13, ADAMTSL3, ADCY8, AGTR1, AKR1B1, ALG2, ALLC, ANKRD44, ANKRD54, ANPEP, APOE, ARB2A, ARPP21, ARSG, ARX, ASH2L, ASPH, ATF7IP2, ATP13A3, ATP5F1E, ATP5ME, BAALC, BANK1, BBS7, BCL2L1, BIN3, BMP4, BOLA3, BSDC1, C1orf21, C8orf48, CABCOCO1, CACNA1D, CACNA2D1, CACNG7, CALCR, CALML4, CAPRIN2, CARD10, CARS2, CBX7, CCDC191, CCDC9B, CCNG2, CCT3, CDA, CDCP1, CDK20, CDYL2, CFAP47, CFAP91, CFAP97, CHRNA10, CHST10, CINP, CLDN15, CMYA5, CNIH3, CNOT7, CNTN2, CNTNAP5, COPB2, COPRS, COTL1, COX17, COX6A1, COX7C, CPZ, CRHR1, CSNK2A1, CYP2C9, CYP3A43, DAZ1, DCAF5, DDO, DDX18, DDX3Y, DEK, DENND4A, DISP3, DPM2, DPY19L2, DSC2, DTNA, DTX3, E2F3, EDA, EDF1, EDIL3, EIF4A2, ELFN2, ELK4, ELL3, ELN, EMC1, EMC2, EPC1, EPS8L3, ESD, ETS2, ETV1, F10, FAHD1, FAM162A, FAM43A, FAM90A1, FBF1, FCRL1, FCRLA, FKTN, FMO2, FMO3, FRMD3, FRRS1, FUBP3, G6PC3, GALC, GFAP, GFRA1, GGTLC2, GLB1L3, GNAI3, GORASP2, GPR39, GRM5, GSTT1, HEMK1, HGH1, HOOK1, HOXA10, HOXB13, HR, HSPBP1, IGDCC4, IPO11, IQSEC2, ITM2A, JAKMIP2, KANK3, KAT5, KCNG1, KCNV1, KCTD4, KDELR3, KDM5D, KHK, KLHDC10, KLHL22, KLHL4, KLHL7, KPNB1, LAMB3, LMO2, LNP1, LRRC27, LRRC3, LRRC31, LRRN4CL, LTBP2, LYRM1, MACC1, MAJIN, MAML2, MANEA, MAPK1, MAPK14, MAPT, MECR, MIA2, MOCS1, MRPL12, MRPS11, MRPS12, MRPS17, MTREX, MXRA7, MYH1, MYOM3, MYRF, NAT9, NECTIN3, NGDN, NHS, NLRP9, NMD3, NR2F6, NSG1, NUBP1, NUDT5, NUMB, NUP98, OIT3, OSGIN2, OTC, OTUD7B, OXLD1, P3H2, PALM2AKAP2, PARN, PCDHA1, PCDHB8, PCDHGA11, PCDHGA4, PCDHGA5, PCDHGA8, PCDHGB2, PCDHGB6, PDE11A, PDE2A, PDE4C, PDF, PDZK1IP1, PGRMC1, PHAX, PHKA1, PHKG2, PJA2, PLCB4, PLD1, PLPP7, PNMA3, PNN, PPFIBP1, PRAF2, PRSS16, PSAP, PSMG1, PTBP2, PTK2, PTPRF, PUS7L, RAB3IL1, RAB5IF, RBM43, RBM7, RBP5, RCOR1, RDH16, REXO2, RFLNA, RGS22, RIPOR1, RIPOR3, RMC1, RNF14, RNLS, RPS6KA2, RSPRY1, RTN4RL1, SAC3D1, SACK1D, SALL4, SDK1, SEC14L1, SEC63, SEPTIN3, SERF2, SERINC3, SETD6, SGCE, SGSM2, SIMC1, SIRT1, SLC25A18, SLC25A42, SLC2A10, SLC34A2, SLC46A1, SLC46A3, SLCO3A1, SMAD9, SMAP1, SMARCD1, SOX13, SPAG5, SPAG8, SRPK2, STRADA, STRADB, STRN3, SURF2, SWT1, SYBU, SYNC, SYT13, SZRD1, TARP, TCN2, TEKT2, THPO, TIMM22, TMEM106A, TMEM130, TMEM147, TMEM151A, TMEM171, TMEM184A, TMEM70, TMEM88, TOMM70, TPSG1, TRAF6, TRIM63, TRIM66, TRIQK, TRMT10B, TRPV4, TSPAN12, TSPYL6, TTBK2, TXLNG, TXNL4B, TXNRD1, UBL5, UBR7, UMPS, UNC119B, UPB1, USP3, USP45, VAC14, VOPP1, VPS35, VPS37A, WHRN, WNT6, XPOT, ZBBX, ZBED2, ZBTB18, ZBTB5, ZDHHC11, ZFAND1, ZFY, ZMAT2, ZMAT4, ZNF177, ZNF211, ZNF274, ZNF300, ZNF304, ZNF334, ZNF354C, ZNF366, ZNF404, ZNF45, ZNF470, ZNF549, ZNF551, ZNF562, ZNF648, ZXDB
